Paper: PMC10828500
Gene lists read by software from the paper's tables and supplementary files (Rummagene). Names were converted to human gene symbols, whatever the organism studied; row order is not kept.

Column: 41467_2024_44701_MOESM4_ESM.xlsx-ST2-Unnamed_6
Genes (156): PRAG1, EXOC3L2, HSP90B1, FRS2, WDR41, ATP2A1, PPP6R1, FAF1, SASH1, SCNN1B, CCBE1, PTEN, STARD13, SLC43A3, RAB20, ZNF652, CEP350, CHRNA9, B4GALNT3, ANXA9, HIVEP3, PDE4D, PDE4B, AFAP1L2, TPPP, EED, NANS, SGK1, KRT8, DNAJC5B, KANK1, GNAS, SLC25A37, IGF2BP2, PREP, BZW2, IGFBP5, NFIA, POLI, TRHR, ZBED3, THADA, CASZ1, TPO, TM4SF4, GOLM1, VWF, VEGFC, HLA-C, RAPGEF1, LY75-CD302, THAP4, SLC26A7, GNG7, TMEM45B, NHEJ1, GTF2A1, PHF20L1, KDR, SOX9, INSR, RAPGEF3, PRKX, SH2B3, CCDC32, EBF4, KIAA1217, CPSF2, GPX6, SHLD1, MAF, KCNQ1, LDLRAD4, MOG, A3GALT2, WNT4, CEP128, ADCY9, SYN2, CADM1, BORCS5, ASXL2, FAM227B, AKR7A2, ZBTB10, F2RL1, ADCY6, PDE10A, ANXA5, HLA-DQB1, DRG1, PDE8B, CGA, RNLS, SNX8, OTP, TTYH3, LRP8, NRG1, VAV3, SMOC2, GLIS3, TNP1, CERS4, LINC02210-CRHR1, WNT3, VEGFA, CERS6, GNG12, TBCA, CSNK1G1, SPATA6, TG, ITPK1, IRF9, SULF1, C1orf116, ELK3, TSHR, CLCNKA, TRIM71, NEMP2, NR3C2, TPST1, SLC25A28, ETS1, AGGF1, SIVA1, TSHZ3, S100Z, CPT1A, MBIP, COMMD7, RNF144B, XKR6, CDKN2C, NEK6, ZNF800, COLEC10, HLA-DQA1, NEB, DPT, ABO, CAPZB, STON2, RARB, INS-IGF2, SPATA13, PTPRS, APOH, BCAS3, PSORS1C1, ZNF462, STAT4, PRDM11, PTPN11

Column: 41467_2024_44701_MOESM4_ESM.xlsx-ST3-Unnamed_6
Genes (64): NUCKS1, CDCP2, FAM227B, ZSCAN26, DGKI, DGKB, SLC39A8, BRD3, SLCO1B3, PRKD1, MBIP, CEP128, ITPK1, TPO, ZNF641, GPR12, ABCC2, DMRTA2, P2RY2, CYBRD1, GRK5, PDE8B, CHD2, SLCO1A2, GLIS3, LHX3, SNX29, MTCH2, MC4R, PIGL, SULT1A1, SCAF11, SIM1, ZNF462, CA8, SLC17A4, ABCC1, GLIS1, MICB, TRHR, MYPN, ADO, DET1, AADAT, ZNF536, DIO1, MLLT10, DIO2, GNAO1, ROBO2, ACMSD, YIPF1, LRRC42, HEMGN, POU3F2, CCBE1, QSOX2, TMEM69, TRH, RABGAP1L, ATP1B2, B4GALT6, NEK6, CGA

Column: 41467_2024_44701_MOESM4_ESM.xlsx-ST4-Unnamed_6
Genes (7): AADAT, DIO1, SERPINA7, LHX3, YIPF1, ZNF462, IPO11

Column: 41467_2024_44701_MOESM4_ESM.xlsx-ST5-Unnamed_6
Genes (8): RBM41, C12orf43, PWWP3B, IL1RAPL2, SERPINA7, NRK, TBC1D8B, NUP62CL

Column: 41467_2024_44701_MOESM4_ESM.xlsx-ST6-Unnamed_6
Genes (10): SERPINA7, DCAF17, SULT1A2, SLCO1B3, TPO, ZNF462, AADAT, DIO2, SCGN, DIO1

Column: 41467_2024_44701_MOESM4_ESM.xlsx-ST7-Unnamed_6
Genes (9): HLA-DQB1, DIO2, NRK, SERPINA7, NUP62CL, TPO, IL1RAPL2, PWWP3B, DIO1

Column: 41467_2024_44701_MOESM4_ESM.xlsx-ST8-Unnamed_6
Genes (7): HLA-DQA1, PSORS1C1, PDE8B, VAV3, PDE10A, TPO, ATXN2

Column: 41467_2024_44701_MOESM4_ESM.xlsx-ST9-Unnamed_6
Genes (20): PDE10A, NRG1, CAPZB, THADA, ITPK1, DMD, TG, GLIS3, PDE8B, INSR, SDCCAG8, PRDM11, SOX9, ZNF462, ZSWIM1, NFIA, IGFBP5, FAM227B, MBIP, TSHR

Column: 41467_2024_44701_MOESM4_ESM.xlsx-ST10-Unnamed_3
Genes (224): HEMGN, HLA-DQB1, ELK3, GLIS1, FAM227B, ITPK1, ZBTB10, QSOX2, PRAG1, CYBRD1, TSHZ3, NR3C2, PIGL, BRD3, CCDC32, DIO1, TTYH3, SCNN1B, TRIM71, NEMP2, PDE10A, HLA-C, DGKI, VWF, RABGAP1L, ETS1, TPO, GNAS, CASZ1, CHD2, PREP, CPSF2, SULF1, RNF144B, NUP62CL, COMMD7, CEP128, SLCO1A2, SH2B3, MBIP, SNX8, DMRTA2, HIVEP3, MAF, TPST1, RBM41, ATXN2, SLC17A4, TMEM45B, IL1RAPL2, ZSWIM1, CSNK1G1, ADCY6, IGF2BP2, CEP350, OTP, B4GALT6, IGFBP5, GTF2A1, RNLS, ABCC2, STAT4, PPP6R1, TPPP, WDR41, DCAF17, SLC43A3, TNP1, F2RL1, SIVA1, GNG12, IRF9, CGA, ZSCAN26, SULT1A1, SPATA13, ACMSD, DPT, B4GALNT3, ADCY9, YIPF1, ZNF800, EED, STARD13, HLA-DQA1, DGKB, SCGN, GPX6, DRG1, PWWP3B, ASXL2, ADO, SPATA6, SLC39A8, STON2, APOH, MICB, MTCH2, TBC1D8B, SNX29, THAP4, VEGFA, VEGFC, TG, BCAS3, RAPGEF1, LINC02210-CRHR1, POLI, COLEC10, NRK, NRG1, PRDM11, PHF20L1, NHEJ1, MOG, EBF4, GLIS3, WNT4, PTPN11, DMD, WNT3, MLLT10, LHX3, IPO11, SCAF11, CDCP2, LDLRAD4, ZNF462, TRH, C12orf43, PRKD1, PDE4D, PDE4B, GOLM1, PTEN, SMOC2, RAPGEF3, INSR, BZW2, VAV3, AFAP1L2, KANK1, CLCNKA, SYN2, TM4SF4, ZBED3, S100Z, EXOC3L2, A3GALT2, ABCC1, C1orf116, CERS6, THADA, ZNF652, CA8, POU3F2, GNAO1, KDR, AADAT, LRRC42, ABO, CDKN2C, INS-IGF2, SHLD1, SLCO1B3, SGK1, KIAA1217, SDCCAG8, ROBO2, CHRNA9, NANS, ATP1B2, TBCA, KRT8, ANXA9, NEK6, SERPINA7, ZNF536, DIO2, BORCS5, HSP90B1, SASH1, SOX9, CCBE1, PDE8B, LRP8, GPR12, AGGF1, XKR6, CERS4, NFIA, SIM1, GRK5, TRHR, SLC26A7, NUCKS1, CPT1A, CAPZB, NEB, PTPRS, SULT1A2, PRKX, PSORS1C1, TMEM69, RAB20, SLC25A28, KCNQ1, AKR7A2, MC4R, DET1, FAF1, FRS2, SLC25A37, TSHR, RARB, LY75-CD302, ANXA5, DNAJC5B, CADM1, GNG7, P2RY2, ATP2A1, ZNF641, MYPN

Column: 41467_2024_44701_MOESM4_ESM.xlsx-ST12-Unnamed_7
Genes (206): TRIM38, APOH, RABGAP1L, POLI, SLC26A7, ALG9, FCAMR, FAF1, SLC39A8, FRS2, LRRC42, GNG12, B4GALNT3, NUCKS1, KIAA1217, TSHR, SH2B3, YIPF1, CHD2, BORCS5, A3GALT2, SCGN, GPR12, PSORS1C1, CAPZB, TRH, MTCH2, INS-IGF2, TPO, RNF144B, RARB, SHLD1, PHF20L1, GUCA2B, SLC43A3, CERS4, FAM110C, IRF9, KANK1, PRDM11, HLA-DQB1, TSC22D2, HLA-C, SPATA6, DET1, NEB, RAPGEF1, GNAO1, ZSWIM1, BRD3, NASP, GNAS, CCDC32, VAV3, DGKB, IGFBP5, PDE8B, ZNF536, ATP1B2, SNX29, SULF1, CGA, PDE10A, SPATA13, IGF2BP2, CYBRD1, MYPN, HSPBP1, CCNT1, ROBO2, GRK5, GOLM1, CPT1A, KRT8, ADO, MC4R, NR3C2, PDE7A, ANXA5, GLIS3, SIM1, ABO, NRK, ABCC1, DPT, NRG1, P2RY2, MICOS10-NBL1, REEP3, COLEC10, SCAF11, PRKD1, SLC25A37, CEP350, SULT1A1, EXOC3L2, STARD13, SGK1, POU3F2, EED, EBF4, NINJ2, DIO1, CLCNKA, BCAS3, C12orf43, NHEJ1, KCNQ1, LY75-CD302, RAB20, SIVA1, NCOR1, SLCO1B1, TM4SF4, LHX3, CASZ1, ZBTB10, BOK, SERPINA7, INSR, ADCY6, CADM1, ELK3, KANSL1, VEGFA, PKD2L1, ZNF652, CHRNA9, DGKI, DRG1, SPATA25, TBC1D8B, CA8, ATXN2, RAPGEF3, B4GALT6, PRAG1, TSHZ3, LDLRAD4, VWF, COMMD7, PRKX, NFIA, GNG7, ETS1, DMD, SASH1, ZNF641, TTYH3, PDE4D, TTLL5, WDR41, ITPK1, MLLT10, SCNN1B, CDKN2C, NEK6, SLC17A4, SOX9, ZNF800, CEP128, ZNF462, THADA, PDE4B, TRIM71, KDR, PTEN, AFAP1L2, SNX8, ASL, CSNK1G1, HLA-DPA1, CCBE1, TMEM45B, DIO2, IL1RAPL2, QSOX2, SDCCAG8, IPO11, SMOC2, ADCY9, PTPRS, PREP, ANXA9, MBIP, FAM227B, HLA-DQA1, ABCC2, TG, TPPP, NKX2-8, LRP8, SYN2, ASXL2, CPSF2, WNT4, NEMP2, VEGFC, CERS6, RNLS, WNT3, BZW2, MSI2, TRHR, AADAT, SLCO1B3

Column: 41467_2024_44701_MOESM4_ESM.xlsx-ST14-Unnamed_4
Genes (256): TNFAIP6, RABGEF1, RNF13, STK25, ADO, MICB, NOTCH4, RBM45, PPP1R18, SLC44A4, RAD23B, AKR7A3, C4BPB, ATG9A, HLA-G, ZSCAN23, CLDN23, RNF144B, CLCNKA, PRSS16, RXRA, PSORS1C1, DDAH2, LY6G5B, SDCCAG8, ZKSCAN8, SGK1, RARS2, RIF1, NKAPL, NHEJ1, PLEKHH2, CERS6, FOXL2, RNLS, HLA-DQA1, DMRTA2, MFAP3L, TM4SF4, CASTOR2, LDLRAD1, BEND5, PM20D1, FOXA2, ZSCAN12, SPDYE5, GPANK1, HIVEP3, ZFAND2B, NEMP2, CSNK2B, SLC9C2, POU3F2, SPATA6L, SLC17A4, SLC35A1, TRMO, TRIM14, KIAA1217, SOX2, FOXE1, PSMB7, ZNF462, MAST2, GAREM2, TDRD5, BTN1A1, DARS2, IER3, EGR2, VAV3, HNRNPA3, ASL, ZSCAN26, PRAG1, UROD, HLA-DQB2, GLS, GLIS3, TNNC2, C2orf42, ABT1, HLA-DRB1, BZW2, RETREG2, KCTD7, MAL2, SLC66A1, AKIRIN2, POMGNT1, NEB, SLC23A3, RABGAP1L, EBF4, TPPP, ZBED3, NDC1, IGF2BP2, POU5F1, LY6G5C, SLC41A1, HLA-DQB1, ABO, XPA, MAGOH, UBXN4, ABCC2, PRRT1, CCHCR1, TMEM59, CCDC17, KANK1, MPIG6B, TGFB2, TIMCC, CWF19L1, F2R, KLF4, WWTR1, PCSK9, NUCKS1, HLA-DQA2, PECR, PLA2R1, MFSD6, SNX8, VARS2, ARPC2, RAB29, HSPA1L, PDE8B, CLIC1, NELFE, POM121C, LY75, BRD3OS, TOR1AIP2, MFHAS1, RNF5, IHH, GCC1, LRP8, ZNF311, RCC1L, TCF19, CYBRD1, DTYMK, BTNL2, ERI1, DGKI, FOXL2NB, ENTPD7, TMCO4, TAF2, OCLN, GMCL1, HLA-A, ERBB4, NKX2-3, BTN2A2, CYP21A2, HSPB7, RAB7B, BNC2, GTF2IRD2, YIPF1, ZNF800, MARVELD2, C4B, IKZF2, CA8, SVBP, TMEM184A, HLA-DRA, GOLM1, CNBP, ZNF165, ASXL2, ITGB6, NEK6, ANXA5, RBM43, ATP6V1G2, RAPGEF1, WDR41, ABHD16A, TMEM163, HLA-C, SLC25A37, RC3H1, MRM2, GNAI1, APOM, PDE7A, NEU1, TIMP4, LCN12, THAP4, DACT2, GATA3, PDE10A, POPDC1, NR3C2, H2BC12, MYPN, AADAT, PPP1R10, CNPPD1, TPST1, MSH5, ZSCAN31, BTN3A2, LURAP1, NBL1, CRCP, SCAND3, ZKSCAN4, PPARG, SFTA2, CCN4, ADRB1, COMMD2, ATOH7, ATP1B1, PGBD1, RPP21, PDE4B, TNFRSF11B, MICOS10, C1orf116, MLLT10, C4A, A3GALT2, AKAP19, VEGFC, HFE, CAPZB, ANKRD45, TYW1, CFAP206, TTYH3, C1orf50, KLHL27, DMRTB1, NAA35, TPO, AGER, FLOT1, TSBP1, ACOT11, ANXA9, BRD3, TTF1, ZKSCAN3, PHC2, SLC1A1

Column: 41467_2024_44701_MOESM4_ESM.xlsx-ST14-Unnamed_5
Genes (107): C1orf116, SPATA6, ZNF462, TPO, SLC25A37, SMOC2, EBF4, DNAJC5B, THADA, AGGF1, RAPGEF1, VAV3, SNX8, CLCNKA, LRRC42, SLC25A28, TM4SF4, F2RL1, TPST1, GPX6, CA8, PDE4B, GOLM1, MLLT10, AKR7A2, ABO, PREP, MICB, CDCP2, BRD3, SDCCAG8, TMEM69, RNLS, RABGAP1L, ANXA9, KANK1, CYBRD1, CDKN2C, CGA, PDE10A, ADO, LHX3, NUCKS1, PSORS1C1, NEMP2, HLA-DQA1, HLA-DQB1, DGKI, QSOX2, SGK1, NANS, FAF1, MOG, SULF1, XKR6, ABCC2, SCGN, NR3C2, WDR41, AFAP1L2, GLIS3, NHEJ1, DCAF17, LRP8, TPPP, CERS6, COLEC10, DPT, POU3F2, MYPN, VEGFC, IGF2BP2, BZW2, TTYH3, NEB, STAT4, RNF144B, TG, HEMGN, ANXA5, ZSWIM1, TRH, HIVEP3, ZBED3, CAPZB, CEP350, A3GALT2, ACMSD, GLIS1, LY75-CD302, NEK6, ZSCAN26, TNP1, SHLD1, KIAA1217, YIPF1, ZNF800, IGFBP5, AADAT, SYN2, OTP, THAP4, ASXL2, PDE8B, GNAS, PRAG1, DIO1

Column: 41467_2024_44701_MOESM4_ESM.xlsx-ST15-Unnamed_5
Genes (387): BRD3, RETREG2, DNAJC17, HECTD4, SH2B3, MFAP3L, TTR, SNX29, CCBE1, SULF1, SGF29, STON2, IVD, SH2B1, B4GALNT3, PHOSPHO1, ACMSD, AGBL2, PTPRS, CUX2, CYBRD1, FOXE1, NR3C2, MFHAS1, PURA, PLA2G3, SGK1, HDAC7, DNAJC1, COPS2, DMRTA2, NSF, MRPL37, NDC1, CTSA, DNAJC5B, ELK3, ELF1, CHGA, FGF7, SURF6, TRAFD1, MRPS22, ZFAND2B, CHST14, SNX1, RMDN3, MBIP, RNLS, RNF144B, SLC43A3, HSPBP1, FAF1, SPI1, F2R, RARS2, CYSTM1, SNTG2, EIF4ENIF1, PTPN11, MOAP1, TRH, ABCC1, ZBTB17, CCDC32, DTWD1, TRMO, SERPING1, HIKESHI, NASP, CERS6, FAM227B, SLC26A7, PDE4B, COX8C, SLC48A1, NRG1, CELF1, PIGL, RAB20, KCNQ1, PDE10A, PATZ1, AADAT, RNF185, MAST2, GNG12, TMEM45B, NEURL2, SLC66A1, TM4SF4, ENTPD4, GPBP1L1, IGF2BP2, CAPZB, EMC1, RAPSN, ASXL2, AKR7A3, MAP3K19, ZSWIM7, PLEKHH2, TRPV2, CRHR1, PRDM11, ADCY9, PAX4, LRP8, QSOX2, PPARG, TMEM59, TMCO4, GNAS, GALK2, ERI1, DET1, ATP1B2, NCBP1, NUCKS1, SOX9, ABO, ZFP36L2, C15orf62, TSTD2, ADO, SECISBP2L, CERS4, PLTP, NDUFS3, GRK5, SKIDA1, IQGAP2, CEP112, CASZ1, MICOS10, PIK3R3, SMIM8, TRHR, ABI3, KNSTRN, GNG7, CLN3, SLCO1B1, TTC19, PPP1R3B, PHETA1, UNC79, SPATA13, SRARP, SPATA6, ADSS1, PHC2, CLP1, SLCO1B3, AGGF1, KBTBD4, NEK6, DYNLRB2, SLC39A8, ALDH2, MRTO4, COMMD7, LDLRAD4, ZNF652, LYSET, UBR4, TGFB2, DNAAF11, DISP2, METTL8, CD36, TCEANC2, KRT18, SLC23A3, ACOT8, RPUSD2, SLC25A24, FNBP4, NFIA, RABEP2, TSHZ3, CPT1A, ARHGAP27, C1GALT1C1L, NKX2-3, DIO2, PDE4D, CADM1, AKR7A2, CFAP65, HSPB7, ITPK1, ATXN2L, IL27, VEGFC, GNGT2, GPR12, CNPPD1, KLHL27, C6orf163, ZNF292, SPPL2C, B4GALT6, EED, TMEM69, TSHR, ANXA9, IHH, CYB5R5, NUDT1, SYT13, ARID2, PTEN, SLC5A9, EBF4, SHLD1, KANSL1, FRS2, PRR14L, BRAP, ATP2A1, PRDX3, BANK1, SLC39A13, PPIB, SLCO1A2, THAP4, YIPF1, CIAO2A, BAHD1, PSMC3, ATG4B, APOH, ZBED3, SCNN1B, MC4R, CCDC17, SIVA1, AKT1, GCHFR, CD19, GNAO1, TMOD1, ERP29, PHF20L1, CHRNA9, SULT1A2, MAF, DEPDC5, GADD45A, TP53, PDE8B, CCNT2, NUP160, KIF3C, OBP2B, RAPGEF1, XKR6, MINDY1, SNX8, VAV3, ZNF800, BZW2, NUPR1, BTBD7, C1QTNF4, CHD2, PSMB7, MAL2, FSCN3, FMNL1, BRD3OS, MRPS31, PTPMT1, MCHR2, ATXN2, KIAA1217, BMP2, TMEM71, SYN2, COLEC10, BNC2, LIPJ, RAD51, UBR7, LRRC42, DGKI, PLEKHM1, DIO1, NTNG1, SNX22, CA8, CCND2, HTR1E, NAA25, NKX2-8, LIMK2, TMEM116, STH, TMEM86B, CDK17, IGF2, GLIS3, BOK, FOXA2, NKX2-1, CHST1, ZSWIM3, BORCS5, TIMP4, HIP1, IGFBP5, SCAF11, IGIP, ZNF536, PFDN1, MRTFB, CSNK1G1, MYBPC3, CGA, SMOC2, CDKN2C, SSBP3, HEMGN, NCOR1, IFT25, NINJ2, MFSD6, MTCH2, LOXL2, GTF2A1, SND1, ZNF362, WNT3, LHX3, ADORA2B, SIM1, SPATA25, TG, THADA, VEGFA, SFXN4, AKIRIN2, KLF12, GON7, MAPT, PPP6R1, PRKD1, RAPGEF3, TUFM, WDR41, DRG1, MLLT10, PISD, NEMP2, GOLM1, CRHBP, ZSWIM1, GOT1, SLC25A15, CEP128, CEP350, WNT4, ZBTB10, TPO, BCAS3, KNL1, ANXA5, PIK3IP1, YPEL4, INSR, SFI1, ACAD10, SASH1, MAPKAPK5, RAB29, ARL17A, TNP1, ORC3, ZNF462, HES1, APOBR, XPA, GCC1, ANP32B, DGKB, DCAF17

Column: 41467_2024_44701_MOESM4_ESM.xlsx-ST15-Unnamed_6
Genes (387): RNLS, GNG7, KCNQ1, TRAFD1, ACOT8, TP53, BZW2, BORCS5, GLIS3, PATZ1, PURA, ADO, PTPN11, PRDM11, ZSWIM3, PHOSPHO1, NDC1, HEMGN, TPO, VEGFA, ATG4B, GPR12, STH, SPATA25, KBTBD4, ZFP36L2, SNTG2, FAF1, AGBL2, HIKESHI, FOXE1, SLCO1A2, CCDC17, VEGFC, HES1, CADM1, SFI1, DIO1, PHC2, CUX2, STON2, RMDN3, CELF1, ENTPD4, IGFBP5, ASXL2, PPP1R3B, B4GALNT3, ERP29, SLC25A24, FRS2, AKR7A2, EBF4, TRHR, RAD51, ANP32B, TMEM116, KNL1, RNF144B, DISP2, TMEM71, PTPMT1, PLEKHH2, ACMSD, B4GALT6, PIK3IP1, SYN2, WDR41, IGIP, ZBTB17, CFAP206, ARL17A, TRMO, KLF12, IGF2BP2, DET1, NDUFS3, ZNF292, CD19, RETREG2, GCC1, RNF185, NCOR1, TMEM86B, LHX3, MAF, AGGF1, YIPF1, SLC66A1, HIP1, THADA, MYBPC3, SLC43A3, MBIP, SLCO1B3, AKT1, GPBP1L1, ZBTB10, ZNF362, LDLRAD4, AKR7A3, ATXN2L, TG, PRKD1, CHGA, RAPSN, ITPK1, XKR6, SRARP, BAHD1, INSR, BANK1, IQGAP2, GADD45A, HSPB7, ALDH2, MFAP3L, CYSTM1, PDE4D, NEMP2, EED, ZSWIM1, SLC39A8, ATP2A1, ATP1B2, ORC3, MCHR2, CHST14, NTNG1, TM4SF4, VAV3, SOX9, SERPING1, NUDT1, DGKI, PHF20L1, EMC1, CA8, DIO2, F2R, PSMC3, ABCC1, GON7, NEK6, TIMP4, RAPGEF1, HSPBP1, MAPT, PRDX3, TMCO4, CNPPD1, SHLD1, COLEC10, SPATA6, DEPDC5, CERS6, APOBR, DNAAF11, ZNF462, SLC48A1, CSNK1G1, GNGT2, TSHR, TTR, CIAO2A, SGF29, NUCKS1, IHH, SMIM8, MRPL37, PTEN, SULF1, NR3C2, PPIB, SND1, SNX29, PIK3R3, CHRNA9, KIF3C, PDE4B, ACAD10, CDKN2C, TRH, SCNN1B, THAP4, LRRC42, NAA25, COX8C, MICOS10, SIVA1, CGA, ANXA9, LOXL2, PAX4, ERI1, ZNF800, DMRTA2, SNX1, SULT1A2, FGF7, CCND2, NEURL2, GCHFR, SLC39A13, SMOC2, BCAS3, CRHR1, ATXN2, GTF2A1, HECTD4, APOH, PHETA1, ADSS1, BNC2, NFIA, NSF, SH2B1, CCNT2, PLA2G3, LIMK2, TMOD1, SGK1, HTR1E, RAB29, BMP2, IGF2, PSMB7, TMEM59, CEP128, MRPS22, IL27, PFDN1, FNBP4, SURF6, PISD, RAPGEF3, GRK5, NKX2-8, TSTD2, SFXN4, MLLT10, CFAP65, BTBD7, XPA, ZNF536, MFHAS1, ABO, NBL1, GNAS, ARHGAP27, ELK3, CTSA, TMEM45B, SLC26A7, TGFB2, IVD, DRG1, NUP160, C15orf62, DNAJC17, RAB20, RARS2, METTL8, EIF4ENIF1, ARID2, TUFM, NRG1, SLC25A15, YPEL4, CCBE1, CD36, TRPV2, LIPJ, LRP8, PDE8B, CEP112, PPP6R1, PPARG, KIAA1217, FAM227B, SASH1, SLC23A3, QSOX2, RABEP2, SNX8, MRPS31, SLC5A9, MAPKAPK5, GNG12, CLN3, SSBP3, CASZ1, CEP350, ANXA5, CAPZB, CLP1, LYSET, DGKB, CYBRD1, CRHBP, SNX22, GNAO1, WNT3, MAP3K19, C1QTNF4, CERS4, NASP, MFSD6, C6orf163, CYB5R5, FSCN3, ZNF652, MAST2, KNSTRN, DNAJC5B, DYNLRB2, TSHZ3, BRD3, MRTFB, TTC19, SPI1, CHD2, PLEKHM1, WNT4, MC4R, ELF1, DCAF17, CHST1, CDK17, AKIRIN2, KANSL1, ZBED3, DNAJC1, MOAP1, TCEANC2, COPS2, PIGL, NKX2-1, CPT1A, TMEM69, FMNL1, RPUSD2, FOXA2, SKIDA1, AADAT, BOK, NKX2-3, ZSWIM7, GOLM1, PTPRS, BRD3OS, SIM1, HDAC7, TNP1, COMMD7, KLHL27, MRTO4, NUPR1, IFT25, DTWD1, ABI3, MAL2, SECISBP2L, OBP2B, KRT18, NINJ2, PDE10A, UBR7, CCDC32, PLTP, NCBP1, SH2B3, UBR4, MTCH2, MINDY1, UNC79, BRAP, SYT13, PRR14L, GALK2, SPATA13, ZFAND2B, ADCY9, ADORA2B, SLCO1B1, GOT1, SCAF11

Column: 41467_2024_44701_MOESM4_ESM.xlsx-ST23-Unnamed_12
Genes (191): QSOX2, MAF, LHX3, PDE10A, ZSWIM1, HIVEP3, ADCY9, SLC26A7, B4GALT6, PHF20L1, PRKD1, XKR6, ROBO2, ADO, PLCG1, RNLS, GTF2A1, CDCP2, WNT4, POU3F2, ASXL2, GRK5, SLCO1A2, BCAS3, ITPK1, PIGL, RNF144B, ADCY6, AADAT, TPO, VEGFA, CGA, LY75-CD302, CA8, ABO, SLC39A8, PPP6R1, CEP128, DGKB, KRT8, IGF2BP2, ACMSD, CPSF2, APOH, COMMD7, SLC17A4, THADA, PREP, LDLRAD4, GLIS3, ZNF536, TNP1, GPX6, ANXA5, TPST1, TRH, C1orf116, KANK1, CYBRD1, MC4R, GNG12, THAP4, HLA-DQA1, NHEJ1, SULF1, DCAF17, A3GALT2, MBIP, HEMGN, PTEN, SPATA13, DRG1, SNX29, CDKN2C, SULT1A1, SULT1A2, ATP2A1, ANXA9, SMOC2, SH2B3, NRG1, SLC25A37, KIAA1217, EBF4, SHLD1, TRIM71, LRP8, NR3C2, AFAP1L2, PRDM11, BRD3, CASZ1, PDE8B, VAV3, FAM227B, ELK3, STARD13, LINC02210-CRHR1, CSNK1G1, EXOC3L2, ZBED3, FRS2, IPO11, SPATA6, SCAF11, MOG, BZW2, ZBTB10, PTPN11, TSHR, CADM1, RAPGEF1, NUCKS1, NEK6, TG, WNT3, CAPZB, IRF9, YIPF1, ATXN2, CCBE1, RARB, GNAO1, CDKL1, CERS6, HSP90B1, MTCH2, NEMP2, DET1, DIO2, ZNF462, GNG7, MYPN, PDE4B, SCGN, MICB, CERS4, NFIA, ZSCAN26, VWF, B4GALNT3, GLIS1, COLEC10, TSHZ3, IGFBP5, TMEM45B, SLC25A28, PTPRS, SIVA1, RAPGEF3, TPPP, DPT, DIO1, HLA-C, KCNQ1, TBCA, NANS, ABCC1, PDE4D, ZNF652, P2RY2, CCDC32, F2RL1, ZNF641, DMRTA2, GNAS, PSORS1C1, SOX9, CHRNA9, SLCO1B3, BORCS5, TRHR, SYN2, SDCCAG8, GOLM1, POLI, OTP, DNAJC5B, SNX8, ZNF800, S100Z, LRRC42, GPR12, CEP350, STON2, EED, SCNN1B, INSR, SGK1, SASH1, ATP1B2

Column: 41467_2024_44701_MOESM4_ESM.xlsx-ST25-Unnamed_4
Genes (160): WDR41, ITPK1, ZSWIM1, HLA-C, SCNN1B, GTF2A1, BCAS3, PTEN, F2RL1, ANXA5, KCNQ1, LRP8, SLC25A28, PDE4B, HSP90B1, SHLD1, TPPP, CERS4, MAF, VAV3, IRF9, TBCA, RNLS, SH2B3, NRG1, GLIS3, ZBED3, EXOC3L2, RAPGEF3, SLC25A37, NANS, DMD, ATP2A1, HIVEP3, EBF4, DNAJC5B, ABO, ATXN2, PSORS1C1, TSHR, C1orf116, PRDM11, CSNK1G1, TSHZ3, ADCY9, IGF2BP2, ZNF800, INSR, KIAA1217, NEK6, EED, CERS6, GPX6, NHEJ1, ZNF652, SOX9, FRS2, GNG7, PPP6R1, HLA-DQB1, ANXA9, PDE8B, TG, PRAG1, MOG, SMOC2, FAF1, WNT4, TRIM71, SDCCAG8, CEP350, MBIP, TTYH3, VWF, ZNF462, KRT8, RAB20, SNX8, KDR, COLEC10, TPO, ELK3, STON2, OTP, IGFBP5, SULF1, FAM227B, AFAP1L2, XKR6, S100Z, DRG1, WNT3, TM4SF4, SGK1, CDKN2C, CGA, SPATA6, NEB, VEGFC, APOH, LY75-CD302, TPST1, PREP, AKR7A2, GNG12, POLI, CASZ1, STARD13, RAPGEF1, PRKX, CCBE1, ASXL2, CPT1A, GOLM1, SLC43A3, ZBTB10, THADA, CADM1, TMEM45B, LINC02210-CRHR1, PDE4D, HLA-DQA1, B4GALNT3, TRHR, TNP1, INS-IGF2, PTPN11, CEP128, CLCNKA, PHF20L1, A3GALT2, AGGF1, ADCY6, BZW2, GNAS, NR3C2, RARB, SLC26A7, NFIA, SYN2, THAP4, LDLRAD4, ETS1, BORCS5, RNF144B, STAT4, SPATA13, COMMD7, CCDC32, PTPRS, NEMP2, CAPZB, DPT, PDE10A, VEGFA, SIVA1, CHRNA9, KANK1, CPSF2, SASH1
